Source: Rummagene, which extracts columns of genes from supplementary tables. Genes are given as human symbols even where the study used another organism, and not in the table's order.

Genes (10): UROD, HMBS, CPOX, FECH, ABCG2, UROS, PPOX, ALAS1, SLC15A2, ALAD
Column: v1.xml-Table_1-Symbol

Paper: PMC11645186
